Source: Rummagene, which extracts columns of genes from supplementary tables. Genes are given as human symbols even where the study used another organism, and not in the table's order.

Genes (7): ACKR3, CXCR1, CXCR2, CXCR3, CXCR4, CXCR5, CXCR6
Column: fonc-10-584766.nxml--Unnamed_0
Caption: correlation between the CXCRs (RNA Seq V2 RSEM); the Pearson’s correlations are listed in **Table 4**  The correlations of CXCRs with each other in AML (RNA Seq V2 RSEM)CXCR1CXCR2CXCR3CXCR4CXCR5CXCR6CXCR7

Paper: PMC7769120
